Source: Rummagene, which extracts columns of genes from supplementary tables. Genes are given as human symbols even where the study used another organism, and not in the table's order.

Genes (690): YPEL5, PIK3CD, PRDM10, HIBADH, ITGA6, CNGB1, UCHL1, TRIM2, TNFRSF21, SPEF1, CASD1, CBFA2T3, PIP4K2C, BTBD16, NR1H3, RASA3, MDGA1, PARP1, CDKAL1, ITPR3, SACS, MGAT4B, ZEB1, PEA15, CD40LG, ZC3H7B, ARHGAP26, CNIH4, ZNF608, VPS11, SCFD2, CBLL2, TRPM2, ARHGEF10, PRKRIP1, ATG14, POMT1, TIPE1, FRMD8, SHTN1, HMCES, SNX8, LRFN1, PLEKHH3, MICAL2, FAR1, ZNF341, ASPRV1, SH3RF3, DGKA, SORL1, SMG9, EIF3L, BLK, SEL1L3, ZKSCAN3, ZFPM1, TLR4, SHMT2, AXIN2, TLR7, ATP6V1H, INPP4B, MYBL1, NEK10, FAM20C, FGFRL1, DNM3, UMODL1, RHOBTB1, TBC1D12, CD36, RASGEF1C, INPP5D, GLUL, SH3TC1, SLC35A2, POC1B, OSBPL5, ZBTB40, MCC, KIAA1549L, CCDC88A, RELL1, WIPI2, TRABD2A, FRS2, ZNF410, SOD1, STRN3, TUBGCP3, CS, VPS13D, SPTBN1, IFFO2, SGMS1, GIGYF2, CENPC, CEMIP, PLXNA4, LRIG1, INPP5J, ZBTB3, DENND3, SF1, AKAP19, TTYH3, ATG7, ZNF589, PRKCH, STK40, VPREB3, RET, MOV10, TMTC4, SKIL, ICA1, PALD1, ZNF106, JAG2, HTRA1, ATP6V1B2, MTHFD1, SPMIP3, OCIAD2, COL11A2, TUBGCP6, TCF12, TBC1D22A, PDE11A, DDAH2, ETFB, MAPT, ST6GAL1, ATXN7, DOCK2, MRPL15, CAMK2A, MRPS27, GALNT18, GTF3C6, TOPBP1, ZBTB16, SIDT1, RIPOR2, CAND2, EXPH5, ICA1L, IFT172, NRROS, STON2, NCALD, LHPP, CHST10, FCER2, RCSD1, RFTN2, SH2D1B, BIK, TENT4A, C11orf91, KIAA0930, SYNPO2, TBC1D7, OLFM4, INHBC, ZNRF3, HK1, LEMD3, KLHL24, ZNF556, TMEM17, ITPK1, SUSD6, OSGIN2, N4BP2, FOXP1, ABCA6, SMIM14, PLOD3, BBX, ZDHHC14, CD19, APOL3, PIP4K2B, KASH5, HVCN1, SPAST, TRIM31, SHQ1, TTLL10, CPSF6, ERCC4, REG1B, APBB1IP, TNIK, TES, AJAP1, ADAMTS17, PTBP2, IFT57, MACROH2A1, GALK1, RGS12, ZYX, GFI1, GRB10, SKI, GET4, RPTOR, ABR, EXD3, CFAP20, ATP5IF1, RSRC2, GNB1, CUX1, STAU1, RASSF2, DCLRE1C, FHIT, ITPKB, FAM53C, MYDGF, TRRAP, OLFML2A, ADGRA3, WDFY3, PIK3R5, CCND3, RYK, HIVEP3, PXK, PEX2, CTPS1, USP42, TNIP1, PPP1R14A, SLC43A2, MICAL1, ETV6, ERICH1, BRCC3, MYT1L, LZTS2, KCMF1, KLHDC4, SIRAL2, AADACL3, TRIB2, BICRA, HOOK1, CSGALNACT1, ANXA6, FGR, GNG12, FBLN2, SRGN, CD47, FAR2, LPIN1, UBE4A, CNR1, DST, SET, PUM1, GPR39, GRAMD2B, IL6ST, ANTXR1, NUP58, MYO1C, RAB40C, ALDOA, BLNK, VSIG10, ENTHD1, KDELR2, KRT36, KCNH2, PTCH1, ST3GAL2, AGPAT3, JADE1, GXYLT1, GJA4, INKA1, FLVCR1, C1orf21, DCP2, AMD1, ATP11A, PRKN, COL5A1, MAP2K3, TRPV1, CD248, FADS3, HS3ST1, CNOT2, DNAJC7, FDFT1, PRLR, CGNL1, RFX7, LDB2, TCL1A, INPP5K, PTPRG, MAML3, PPM1F, EFTUD2, NNT, AHRR, PAGE2B, WDFY4, ZDHHC7, SPIDR, BEGAIN, SMURF1, SLCO4C1, PXDC1, SH3TC2, ANXA2, IFIT2, NKG7, CASP10, ARHGAP18, ZNF354B, SLC35F3, ARHGEF3, VAV2, VBP1, NLRP6, CYB561A3, FYN, TBC1D19, DPY19L3, TRIP10, HSPA4L, IQSEC1, PRKCZ, PLAC8, LYL1, ERMAP, ZSWIM6, PIK3AP1, COL23A1, PLA2G10, KLF11, CNR2, FGFR2, TUT4, ULK1, FAM120B, SH3PXD2B, AFF1, CANX, TCF3, CARS2, RRM2, DDX60L, MAT2B, MORN1, CACNB2, ERI3, RNF217, PTK2B, SIRPA, PIR, EGFL8, LILRB4, ENPP3, IL6R, ARHGAP17, TAPBP, PLCD1, ATXN7L1, TSPAN5, MSH6, ZMIZ1, SLC8A1, SPIB, SLC27A1, PSTPIP2, WDR25, DPYSL2, FMN1, CXXC5, VPS26C, HEXA, SIGLEC10, GADD45GIP1, SFXN5, NDUFC2, RIC1, IQCB1, TERF1, DDR1, S100PBP, OR6B1, CTU1, STT3B, CENPA, KLHL25, MYO1E, CRACR2A, PHF21A, KLC1, RBIS, SNX4, RNGTT, CLPTM1, PYY, LSM2, AP2A2, DAGLB, SARDH, BAHCC1, PNKD, MS4A6A, CUL9, LAX1, SHANK1, ASH1L, RNF146, RILP, ARL8A, FLOT1, MEF2A, CDK14, TRIM26, PDZK1, PPP1R2C, EPN2, TNXB, ACTN1, BAG3, SYT5, CEP72, BLOC1S5, C19orf12, ZNF500, NFATC1, TESC, PEF1, MICAL3, PLCG2, CHD1, MRPL4, IKZF2, ADARB2, ZNF691, HS2ST1, ZWINT, FARS2, HECW2, CHLSN, LDB1, CCR6, SLC12A7, CD226, MAD1L1, CUBN, NOL9, USP15, NFAT5, CCDC88B, MGMT, UVSSA, SRBD1, MAN1A1, BTBD7, DUSP22, FTO, ALCAM, LIMK1, TAF3, DCAF12, KIFC3, RIC8B, PKM, EIF3B, EIF3G, CCDC32, RBMS1, NCOR2, SRPK2, P2RX7, ARG1, LETM1, ECE1, LINS1, LPCAT2, XPO4, EML6, MYO16, EXT1, AREL1, CD8B, BANK1, RAG1, CHPT1, VGLL4, PFKFB3, ATAD3C, PCYT1A, EYA4, ADD3, TESMIN, ANKRD6, MINDY3, SND1, AHI1, RAB3IL1, CPSF3, GIMAP8, TRIM39, ATP10A, RERE, SLC7A5, PACRG, VPS13B, PDGFC, LAPTM4A, LARP4B, GTPBP3, SYBU, HP1BP3, ST8SIA5, DIAPH2, RASGRP2, EPC2, PRF1, TMPRSS3, PBDC1, ARID5B, KAT6A, MPP7, HLA-DOB, PSMD7, RIOX2, ACVRL1, IRF2, FBXL17, ZC3H3, CLEC12A, SNX18, SCN11A, ZFAT, CIAO3, SMOC2, ERLIN2, PDE8A, TNFRSF13C, IL4, LRRC8B, IGF2R, MTA1, GATA1, LRCH1, NOTCH1, GDPD4, CLDN10, GNA12, RRBP1, FOXK1, CSPP1, SIK2, LSM7, CPM, MTMR6, PAFAH1B2, GALK2, RIN2, FBXL4, DIP2C, ANKRD11, METRNL, ALS2CL, PRDM5, GSAP, TSPAN33, FASTKD4, E4F1, TBCD, C6orf136, ZBTB7B, TMEM101, LDB3, RPS6KA2, ABCG5, TOP2B, ANKRD28, TRAPPC12, KSR1, RASGRP3, BCL2L14, NAV2, PRICKLE1, CHRM1, IKZF1, KLRB1, TUBB3, SPARCL1, USP7, F5, AGO1, SRSF1, RCVRN, RBM47, UBAC2, POU2F2, CDK19, PLEKHM3, NEURL3, LNPK, PTPRN2, IFFO1, SPECC1, GPR68, KLF7, CD8A, KPNA1, CELSR1, TMCC2, MAP2K6, SPOCK2, PLEKHF2, ZNF721, CD81, ARL15, PCGF3, OSBPL3, HSD11B1, SNF8, CD247, YTHDF2, RHOBTB2, VPS53, APLP2, PCCA, PLIN3, C5orf24, AGO2, SYCN, ZBTB18, SYTL3, SEPHS1, PELI3, PRRC2B, UBE2D3, RALB, PLEKHA8, ZNF652, PARVG, SYTL2, HDAC4, IL5RA, RORA, SORCS3, PHYHD1, CLC, PCYOX1, BCAP29, KIF1B, PITPNC1, ARSD, PHYKPL, FBH1, TRAPPC9, ABHD17C, VPS8, AKAP10, ASB8, BMAL1, GALNT10, THAP4, MTMR11, COLQ, UBE2O, TLR9, SLIT1, LASP1, FBXO22, PITPNM2, BCL2L15, RUNX2, ZNF213, FMO1
Column: pone.0241367.s001.csv--gene
Caption: We identified DNA methylation at 1173 CpG sites (**S1 Table**)  Annotation and other key information for all 1173 methylation CpG sites which were identified as being suitable cell-type markers.(CSV)  Click here for additional data file

Genes (5): CD4, CD14, CD19, CD8A, NCAM1
Column: pone.0241367.s001.csv--CellType

Genes (10): PRKN, DCP2, FAR1, CD248, KLRB1, WIPI2, CD40, CD8A, SLC15A4, CD19
Column: pone.0241367.s003.csv--variables
Caption: SLC15A4, CD4A0LG and CD19 but not for FAR1, WIPI2, KLRB1 (Figs 2 and 3). **S3 Table**  Differential expression statistics for pair-wise comparisons between cell populations of 11 gene transcripts.(CSV)  Click here for additional data file

Paper: PMC7641429
